Paper: PMC4262513
Gene lists read by software from the paper's tables and supplementary files (Rummagene). Names were converted to human gene symbols, whatever the organism studied; row order is not kept.

Column: mmr-11-02-0843.nxml--Unnamed_1
Caption: expressed genes were identified in GBM, including AFF2, GNAL, ARPP21, CACNA2D3, HIST1H3A~HIST1H3J, and RGS7 (**Table I**)  Identification of differentially expressed genes between GBM/OD samples, GBM/normal samples and OD/normal samplesGene nameAFF2GNALARPP21CACNA2D3HIST1H3A~HIST1H3JRGS7CNTN2ABCA6MEGF11DOCK5MOXD1TRIM67APBA2MAP4NUF2INPP5FTOP2A
Genes (16): ABCA6, AFF2, APBA2, ARPP21, CACNA2D3, CNTN2, DOCK5, GNAL, INPP5F, MAP4, MEGF11, MOXD1, NUF2, RGS7, TOP2A, TRIM67
